Source: Rummagene, which extracts columns of genes from supplementary tables. Genes are given as human symbols even where the study used another organism, and not in the table's order.

Genes (13): CCL11 CXCL1 CXCL3 EGF FGF2 GAPDH HGF IGF1 IL6 PDGFA S100A8 S100A9 VEGFA
Column: 13046_2018_Article_834.nxml--Gene
Caption: mRNAs were synthesized with the first-strand synthesis system (Fermentas Life Science). The primers for C**1**  Primers listC17orf91EGFHGFPDGF1VEGFIL-6FGF2CXCL3S100A8S100A9IGF1CXCL1CCL11GAPDH

Paper: PMC6056941
